Paper: PMC4958244
Source: Rummagene, which extracts columns of genes from supplementary tables. Genes are given as human symbols even where the study used another organism, and not in the table's order.

Column: mbo003162889st2.docx-0-Protein_abbreviation
Caption: IgM, and IgA, CG-a, CG-b, the epidermal growth factor receptor (EGFR), and PSAP (see **Table S2**)  Human proteins in the LGI network and related abbreviations  Table S2, DOCX file, 0.1 MB
Genes (70): AFP, AHSG, APP, ARSA, BACE1, C3, CD2, CD4, CD40LG, CD5, CD59, CDH5, CELA3B, COL18A1, CP, CSPG4, DBP, EGFR, EPO, F10, F2, F8, F9, FGA, FGB, FN1, GP1BA, GYPA, GYPB, GYPC, HGF, ICAM3, IFNW1, IL2, IMPG1, LCAT, LTBP1, LTF, MMP9, MPO, MUC1, MUC17, MUC2, MUC4, MUC5B, MUC6, MUC7, NAGA, NBR1, PAEP, PLG, PROC, PSAP, PTPRC, REN, RGMA, SELL, SELPLG, SERPINA1, SGPP1, SHBG, SLC2A1, SPN, TF, TFPI, TG, THPO, TIMP1, TNF, UMOD
